Paper: PMC5775221
Gene lists read by software from the paper's tables and supplementary files (Rummagene). Names were converted to human gene symbols, whatever the organism studied; row order is not kept.

Column: fphar-08-00995.nxml--No
Caption: [K] and in the drug-treatment groups compared with [CM] are clearly shown in Table **1**  Identified differential metabolites in the serum of CUMS rats with or without administration of PBRC1C2C3C4C5C6C7C8C9C10C11C12C13C14C15C16C17C18C19C20C21C22C23
Genes (13): C6, C7, PLAC8, C12orf57, BBS9, NUCLEOLIN, C9, SUPT20H, C3, C4A, C5, TBL1XR1, C2
